Paper: PMC12618077
Source: Rummagene, which extracts columns of genes from supplementary tables. Genes are given as human symbols even where the study used another organism, and not in the table's order.

Column: jci-135-196021-s115.pdf-1-Unnamed_0; jci-135-196021-s115.pdf-2-Unnamed_0; jci-135-196021-s115.pdf-3-Unnamed_0; jci-135-196021-s115.pdf-4-Unnamed_0
Genes (6): ANGPTL3, TNFSF10, PCOLCE, MBL2, NRP1, TFPI

Column: jci-135-196021-s115.pdf-6-CNTN1; jci-135-196021-s115.pdf-12-CNTN1
Genes (48): DPP4, CTSD, COL1A1, CXCL5, FABP4, EGF, CST3, EFEMP1, GAS6, F11, LGALS4, FCN2, CTSZ, EGFR, CX3CL1, FAS, CPA1, FGF2, FCGR3B, CXCL1, CPB1, LGALS1, COL18A1, GP1BA, CRTAC1, CR2, CXCL9, FETUB, COMP, CXCL10, EPCAM, GNLY, CXCL11, DCN, FCGR2A, CXCL13, F7, CSTB, CRTAM, GDF15, ENG, EPHB4, CSF1, FASLG, LGALS3, CXCL12, DLK1, CXCL16

Column: jci-135-196021-s115.pdf-7-GP6; jci-135-196021-s115.pdf-13-GP6
Genes (35): IFNG, ICAM1, IL2RA, KLK6, IL6, HGF, ITGB2, KIR3DL1, IL18, GRN, ICOSLG, GZMB, IL6R, LAG3, IGFBP2, IL7R, KLRD1, CXCL8, IL12RB1, LAMP3, GZMA, IL18BP, IL17RA, GZMH, IGFBP6, IGFBP3, IGFBP7, IL15, IGFBP1, ICAM3, IL7, IL10, F11R, KIT, ICAM2

Column: jci-135-196021-s115.pdf-8-Unnamed_0; jci-135-196021-s115.pdf-14-Unnamed_0
Genes (34): NOTCH1, MEPE, MMP12, MET, PECAM1, MPO, NCR1, LILRB2, MFAP5, MEGF9, MUC16, LTBR, OSMR, MMP3, MMP2, CD274, LILRB5, PDCD1, LYVE1, MMP7, NID1, SPP1, PAM, NOS3, CCL2, MMP9, MB, PGF, TNFRSF11B, PCSK9, PDCD1LG2, LILRB1, CCL7, NCAM1

Column: jci-135-196021-s115.pdf-9-Unnamed_0; jci-135-196021-s115.pdf-15-Unnamed_0
Genes (41): PGLYRP1, THBS4, TIMP1, PLTP, SAA4, TGFBI, PTPRS, TIE1, PI3, PLXNB2, PRTN3, HSPG2, TIMD4, SERPINA5, SELP, SIRPA, TNFRSF1B, TNF, TEK, ST6GAL1, TNFRSF10C, TGFBR3, RETN, SCGB3A2, SPARCL1, RARRES2, SELE, PLAT, TNFRSF1A, TCN2, SERPINA7, TREML2, TNC, SELL, SOD1, REG1A, PRSS2, PROC, TFF3, PON3, TIMP4

Column: jci-135-196021-s115.pdf-10-Unnamed_0; jci-135-196021-s115.pdf-16-Unnamed_0
Genes (15): TNFRSF9, TNFSF12, PLAUR, TNFRSF4, TNXB, VWF, VEGFA, KDR, TNFRSF21, TNFSF14, VASN, TNFRSF14, TNFRSF12A, TNFSF13B, VCAM1

Column: jci-135-196021-s119.xlsx-Fig_1A-Assay; jci-135-196021-s119.xlsx-Fig_1B-Assay; jci-135-196021-s119.xlsx-Supp_Fig_3A-Assay; jci-135-196021-s119.xlsx-Supp_Fig_3B-Assay
Genes (221): NCAM1, CA9, PECAM1, CDH5, CR2, CXCL9, THBS4, TNFRSF12A, GZMB, VCAM1, CCL16, IL1R1, SERPINA5, IL10, RETN, CTSD, CXCL5, GZMH, GP1BA, TNFSF12, CCL18, CD8A, MEGF9, IGFBP7, IL17RA, TNFRSF9, MMP12, FCGR3B, CXCL11, APOM, GDF15, CD59, CD4, LTBR, IL12RB1, SAA4, ALCAM, FAS, NOTCH1, CA4, LAMP3, F11, CCL20, LILRB5, PLXNB2, TNFSF14, CNTN1, GP6, CD27, KIT, SPP1, CD93, MFAP5, COL18A1, CXCL1, CCL23, ARG1, CX3CL1, PROC, IGFBP1, NID1, PAM, PDCD1LG2, TNF, PI3, IL18, CCL3, FABP4, CCL15, F7, FCGR2A, CD274, MMP7, MB, DPP4, CXCL13, KLK6, ITGB2, EGF, TNXB, CD40LG, TGFBI, CA3, TNFSF13B, PTPRS, CXCL16, CFHR5, CHL1, AXL, SELE, CPA1, IL7, EPHB4, EFEMP1, CSTB, CNDP1, TGFBR3, PRSS2, ST6GAL1, DLK1, C1QTNF1, MEPE, SOD1, TNFRSF4, CD70, VEGFA, IL15, CCL13, PGLYRP1, CD40, SPARCL1, CCL2, CD5, TIE1, TIMP1, IL6R, CRTAM, CCL19, SELP, TIMP4, AOC3, CHI3L1, ANG, PON3, TEK, ICAM1, CA1, ICAM3, TFF3, LILRB2, CHIT1, SELL, EGFR, CCL5, ANGPT1, TCN2, IGFBP6, TNFRSF21, PRTN3, CPB1, ENG, PLTP, ICOSLG, CCL17, CSF1, CD244, CRTAC1, GNLY, REG1A, CES1, CXCL8, ICAM2, TNFRSF10C, GRN, CCL4, SFTPD, LYVE1, DCN, TNFRSF1A, IL7R, LILRB1, LAG3, CCL8, IL1R2, MMP9, HMOX1, TNFRSF11B, PLAT, CDH1, ADA, IL6, PGF, FASLG, HSPG2, KLRD1, SCGB3A2, CCL7, KIR3DL1, NOS3, TIMD4, CASP3, COMP, OSMR, FGF2, VWF, COL1A1, TREML2, HGF, TNC, GZMA, CD163, TNFRSF1B, PLAUR, ANGPT2, CXCL12, ANPEP, GAS6, TNFRSF14, MPO, SERPINA7, FCN2, TRRAP, C2, RARRES2, MET, CTSZ, PDCD1, NCR1, CST3, CCL24, AZU1, FETUB, MMP3, PCSK9, CD83, VASN, MMP2, CD46, IGFBP3, CXCL10, CCL14

Column: jci-135-196021-s119.xlsx-Fig_3B-feature
Genes (19): PON3, CXCL8, GRN, CXCL13, NOS3, IL7R, IL6, TCN2, PDCD1, LAMP3, FABP4, VEGFA, PLAUR, CCL7, TNFRSF9, CD70, CCL8, CD83, ANGPT2

Column: jci-135-196021-s119.xlsx-Supp_Fig_4A-Assay; jci-135-196021-s119.xlsx-Supp_Fig_4B-Assay
Genes (33): RARRES2, TNFSF13B, VEGFA, GDF15, CXCL8, ANGPT2, CD70, FABP4, TNFRSF9, TNFRSF1A, EFEMP1, TCN2, IL7R, NOS3, CSTB, CXCL13, SCGB3A2, HGF, CCL8, PDCD1, ICAM1, CXCL12, LAMP3, PLAUR, CD27, CD83, PON3, CSF1, SPP1, GRN, IL6, CCL7, CCL13
